Paper: PMC5357865
Source: Rummagene, which extracts columns of genes from supplementary tables. Genes are given as human symbols even where the study used another organism, and not in the table's order.

Column: ncomms14617.nxml--Gene_name
Caption: Manhattan plots for the discovery and validation analyses are presented in Supplementary Fig. 2. **Table 2**  Association of 58 CpGs with all-cause mortality in the validation panelSARSVCAM1GNG12LAPTM5FOSL2PLCL2GPR15CPOXUTS2DAHRRTRERF1HLA-DMANFE2L3CSGALNACT1SQLEINPP5ASLC22A18ASKCNQ1OT1ATL3SHANK2ETV6MIR19ACDC42BPBSEMA7ACRISPLD2MPRIPRARAMIR10ATMEM104SOCS3F2RL3CALRBCL3ERCC1SLC1A5PPP1R15APDE9AMKL1
Genes (33): AHRR, ATL3, BCL3, CALR, CDC42BPB, CPOX, CRISPLD2, CSGALNACT1, ERCC1, ETV6, F2RL3, FOSL2, GNG12, GPR15, HLA-DMA, INPP5A, LAPTM5, MPRIP, MRTFA, NFE2L3, PDE9A, PLCL2, PPP1R15A, RARA, SEMA7A, SHANK2, SLC1A5, SLC38A12, SOCS3, SQLE, TRERF1, UTS2B, VCAM1
